Paper: PMC8852682
Gene lists read by software from the paper's tables and supplementary files (Rummagene). Names were converted to human gene symbols, whatever the organism studied; row order is not kept.

Column: bvac008.nxml--Abbreviated_gene
Caption: stop codon and missense variants (stop codon, N = 1; nonsynonymous, N = 69) (**Table 3**)  Variants of high pathological significance, including stop codon and missense variantsINSRPHKA2CCDC85APEPDPYGBHNF1AAKT1PPP1R3ASGSM2WFS1MAP3K19SLC30A8GLIS3GRB14PRKCAGYS1FBP1LYPLAL1FBP2PIK3R2VPS13CPPP1R3EHADHMADDUHRF1BP1TBC1D4UCP2C2CD4BPPP1R3GNEUROD1ARAP1SGCGSNX7PCK1GYS2G6PC2HK1URB2IRS4SLC16A1ANKRD55GPSM1PCK2
Genes (43): GYS2, MAP3K19, PHKA2, INSR, TBC1D4, HK1, PEPD, LYPLAL1, PPP1R3A, GLIS3, PRKCA, GYS1, WFS1, NEUROD1, SGCG, HNF1A, UCP2, AKT1, PCK2, BLTP3A, GPSM1, VPS13C, SGSM2, G6PC2, ANKRD55, C2CD4B, HADH, IRS4, SNX7, PYGB, FBP1, GRB14, PIK3R2, SLC16A1, PPP1R3G, CCDC85A, PPP1R3E, MADD, PCK1, SLC30A8, URB2, ARAP1, FBP2
